Paper: PMC6998848
Gene lists read by software from the paper's tables and supplementary files (Rummagene). Names were converted to human gene symbols, whatever the organism studied; row order is not kept.

Column: 12943_2020_1143_MOESM4_ESM.docx-0-Gene
Caption: (antagomir) were purchased from RiboBio, Guangzhou, China. Before transfection, the cells were cultured for 2**4**  Additional file 4: Table S2. The primer sequences included in this study
Genes (12): PCDH18 HMGA2 ALDH1A1 ST6GAL1 CD44 CDC25C EPHA7 CCND3 CCND2 SOX2 TP63 MSI2
